Paper: PMC7616986 (part 3 of 6)
Gene lists read by software from the paper's tables and supplementary files (Rummagene). Names were converted to human gene symbols, whatever the organism studied; row order is not kept.

Column: EMS181817-supplement-Supplemenatry_tables.pdf-219-IGKV1_12
Genes (21): ABHD16A BEX5 C2orf92 CATSPERQ CNOT6L GATA6 ING3 KCNN4 KLRD1 MARCHF1 MT1H MYL11 PRX SPRY2 STAP1 SYT15 TINF2 WBP2NL WNT5A ZNF571 ZSCAN20

Column: EMS181817-supplement-Supplemenatry_tables.pdf-220-STMN4
Genes (21): ABITRAM ACSM1 ARID1A ASPHD2 ATP2A3 C6orf47 DDR2 GRIK2 GRM7 HIVEP3 HOXD10 ITGAL MYBPC3 NBEA PCDHB13 PTPN7 SMG5 TCP11L1 TRPV2 ZNF471 ZNF624

Column: EMS181817-supplement-Supplemenatry_tables.pdf-221-POSTN
Genes (21): ANKRD23 ARF3 ARSH C7 CAMKK2 CCNJ CDIP1 GNA12 H2AJ OSBPL5 PLEKHS1 PWWP2A RAB38 SYNE3 TMC8 TMEM272 TRIM11 USH1G ZBTB40 ZNF148 ZNF776

Column: EMS181817-supplement-Supplemenatry_tables.pdf-222-KCNK17
Genes (18): COG1 DLG4 FAM120A FEZ1 FNDC1 METTL4 NPFFR1 OSGIN2 PEX12 PIK3R4 PLBD2 RTP4 ST3GAL2 TET3 TNFRSF4 XBP1 ZNF469 ZNF785

Column: EMS181817-supplement-Supplemenatry_tables.pdf-223-RP11_69E11
Genes (24): A1BG B3GALNT2 CAMK2G CCDC159 CD96 DNAAF1 DOCK8 EGR2 GSDMA HRC IKZF5 NBPF9 OCIAD2 PAX8 PIP5K1A PLEKHG5 RAB6C RAMAC SEMA3D SYT13 VWDE WDR93 ZBTB6 ZMYND10

Column: EMS181817-supplement-Supplemenatry_tables.pdf-224-RP11_173D3
Genes (19): AK4 CCL20 CITED2 FCER1A FUT1 KCNAB2 KCNQ3 LST1 MUC5B NFIB PPM1K PSAPL1 R3HCC1L SLX1B SUPT7L SYN1 TBC1D2 TSNAXIP1 ZEB2

Column: EMS181817-supplement-Supplemenatry_tables.pdf-225-PRR36
Genes (24): ADGRG5 AGAP3 ALDH3B2 ALPL BTBD16 C19orf12 CSNK2A3 DEPDC5 FABP4 FUOM H2BC12L HS3ST5 HSPB9 MYH15 RAPGEF5 SACS SFRP5 SIAH2 SLC2A9 TM9SF2 TMBIM4 TMEM238 ZCWPW1 ZNF669

Column: EMS181817-supplement-Supplemenatry_tables.pdf-226-CTD_2357A8
Genes (22): ANKFY1 AVEN GIMAP1 GLI2 HLX MMP24 NLGN3 PROCA1 RAD54L2 RPGR S100A7 SH2D4B SIPA1L1 SLC35A1 SP110 SYCP3 TBC1D24 TBC1D3B THBS3 TRIM10 WNT5B YPEL1

Column: EMS181817-supplement-Supplemenatry_tables.pdf-227-ATAD2B
Genes (25): ADGRV1 AFF3 BMERB1 BTLA CASQ2 CD19 CFAP251 DOCK10 ESRP1 FBXO27 GLCCI1 INSRR KLHL26 LMNA MMP19 MYDGF PLIN5 PRR12 PTPN18 RBM7 TIRAP TTR ZFP36L2 ZNF317 ZSCAN29

Column: EMS181817-supplement-Supplemenatry_tables.pdf-228-TMEM245
Genes (23): ACYP2 ANKK1 BORCS6 C8orf34 CABP4 CAPRIN2 COL4A1 DCX HACD4 KIAA0319 LTB4R2 MKRN1 NAT8 PIGV RBM4 S1PR1 SEC24C SLC1A7 SLC23A3 SPRED2 TRPT1 UBE2W VPS13B

Column: EMS181817-supplement-Supplemenatry_tables.pdf-229-BLOC1S3
Genes (22): ABCC8 ASB7 BBS10 CRAMP1 ELAVL3 FAS FOXH1 GAA GPR176 HSD11B1L LOXL2 LRRC75A MPND NBPF8 NTRK2 PCDHGA5 RHEBL1 STC2 TBCEL TEKT2 TVP23C UPK1B

Column: EMS181817-supplement-Supplemenatry_tables.pdf-230-LINC01118
Genes (19): ACBD4 ADCY5 CACNG8 CEP85 CFAP69 CHST6 COL4A4 CYB5D2 FKBP6 FOXD4 MAPK14 MBOAT1 MMUT PLEKHA3 SASH3 SNAP29 SYDE1 ZNF644 ZNF69

Column: EMS181817-supplement-Supplemenatry_tables.pdf-231-RP11_65N13
Genes (24): ADAMTS13 CALB2 CD86 GOLGA8A IL36R JAM3 LMOD3 MGP MYLIP MYO1G MYO7A PDE5A POM121C PRR14L RIMS2 SKOR1 SPART TMED5 TMTC3 TNFRSF11B TNRC6A WDR48 ZFP82 ZNF134

Column: EMS181817-supplement-Supplemenatry_tables.pdf-232-FGFR1OP2
Genes (21): ADD3 CD300A CES4A CFAP53 COL8A1 CPQ DIDO1 DNAJC4 FOXC2 HESX1 LBHD1 LY9 PCED1A PHLDB1 PTN SNX16 SNX22 SNX29 TMEM61 ZFAND6 ZMYM1

Column: EMS181817-supplement-Supplemenatry_tables.pdf-233-HABP2
Genes (22): BBS12 C5AR2 CD80 CLIP3 CYP4V2 DNAH5 DNTTIP1 GALNT17 GK5 NPIPA5 PDE7A PLEKHA4 RFPL4A RGS9BP SNTA1 SSTR1 THRSP TMED6 TSLIG3C TTC28 ZNF275 ZNF555

Column: EMS181817-supplement-Supplemenatry_tables.pdf-234-DOCK4
Genes (22): ACKR4 ARHGEF1 CAND1 DESI2 DNM1 FAF2 FFAR2 ITGB2 KLHL9 MAML1 MMP9 MUS81 NSUN3 PIAS3 PXDNL RGS11 RPRD1B SDF2 STAU1 SYDE2 ZNF114 ZXDB

Column: EMS181817-supplement-Supplemenatry_tables.pdf-235-HS3ST6
Genes (20): AP3S2 ARMC5 ASAP3 CCDC69 CD69 CDH5 CXXC5 GCNT1 GPNMB GPR75 HCRT KCNC3 KLF12 NACAD PEX13 SEMA4A SLC25A28 SMG8 TESK2 USP42

Column: EMS181817-supplement-Supplemenatry_tables.pdf-236-GRTP1_AS1
Genes (17): AGO3 BTAF1 CCDC78 COL18A1 CXCL9 OBSL1 PDPN RIPK2 RNF208 SLC60A2 SOCS4 THAP8 TJAP1 TMIE UBQLN1 UVRAG VEZF1

Column: EMS181817-supplement-Supplemenatry_tables.pdf-237-CTD_3105H1
Genes (22): CGRRF1 CXCR1 DUSP7 DZANK1 FOXD2 G3BP2 GASK1B GNG11 GPAT4 LRRC41 MEIS3 NGRN PAQR5 PHACTR1 SCN9A SPDYE5 TCF21 TENT4B TMEM115 TMPRSS13 USP49 ZNF212

Column: EMS181817-supplement-Supplemenatry_tables.pdf-238-ID4
Genes (24): C16orf89 CARMIL2 CCDC152 CD300E CLEC4E DET1 FILIP1 GOSR2 HS1BP3 LCORL LRRK1 MED12 OST4 PKD2L2 PNRC2 POGK POTEE REG1B RNF111 SLC2A6 SPEG SUGCT TRAPPC2B ZNF683

Column: EMS181817-supplement-Supplemenatry_tables.pdf-239-SALL4
Genes (23): ANOS1 APBA1 BCORL1 CHRNB1 CLDN19 CNTNAP3 CTRL DRGX DUOX1 FAM117A KLB MAP3K7CL MARK1 MEI1 OCRL PCNX4 PLEKHO1 SLC41A3 TMEM220 UBE2V1 WNT10B ZCCHC10 ZFP28

Column: EMS181817-supplement-Supplemenatry_tables.pdf-241-APBB2
Genes (24): ABCG5 AKAP7 ATP6V1C1 CDK16 CLK1 CSF1R EFHC2 EN2 GON4L HCAR2 JRK MTURN NPIPB4 PALM3 PDZD8 PGBD3 PRSS35 RAB43 SEPHS2 TENT4A UBE3A VPS39 ZNF250 ZNF41

Column: EMS181817-supplement-Supplemenatry_tables.pdf-242-RP1_228P16
Genes (21): ADGRG2 AIP ANKDD1A CCZ1 CYYR1 DNAAF9 ERCC6 HBA1 HDC LMOD1 LRRC46 MROH8 NMNAT2 PCGF2 PRDM15 RHOBTB1 RUNDC3A SERPINA1 TBX21 ZCCHC14 ZNF57

Column: EMS181817-supplement-Supplemenatry_tables.pdf-243-ZNF878
Genes (22): ACP5 C17orf100 CPT1A EXTL3 FCRLB FXYD2 H4C4 KLF9 KLRF1 LACTB LIPC LY96 MYBPC1 NXPE4 PDE4DIP PRR15L SHISA3 UFL1 WAS ZFPL1 ZNF605 ZNG1F

Column: EMS181817-supplement-Supplemenatry_tables.pdf-244-KB_208E9_1
Genes (21): ANKRD18A C3orf62 CCDC144A CNTNAP3B DPYD GPR162 HIGD2B HSF4 KLHL25 KLHL29 LRRC70 MAVS MFAP5 SCAP SLC25A48 TDRD7 TIMP3 TMEM130 TYK2 ZNF277 ZNF345

Column: EMS181817-supplement-Supplemenatry_tables.pdf-245-BTN2A2
Genes (22): AGBL1 ARL2BP C1QTNF4 C4orf33 CLEC4A EEPD1 ERC1 FOXK2 GRHL2 HUNK LRRC57 MEGF8 NOXO1 PLPP4 POLK RANBP17 STON1 SYNJ1 TXLNA UNC13B UNKL ZNF799

Column: EMS181817-supplement-Supplemenatry_tables.pdf-246-CH507_254
Genes (17): A2M ABCC1 APC2 EMILIN2 IL17D INHBB JHY MEGF11 NR3C1 PANK4 PARP15 PHF11 TRPV1 ZNF121 ZNF235 ZNF404 ZNF407

Column: EMS181817-supplement-Supplemenatry_tables.pdf-247-LINC00941
Genes (22): CARMIL3 COL7A1 DMBX1 FHL1 FSTL1 GPR158 IL4I1 LGALS7B NFKB1 PCDHGA8 PHYHD1 RAB44 RDH16 RECQL5 RETN SEMG1 TAGLN3 TLK2 TP53I11 USP9Y ZC3H11D ZC4H2

Column: EMS181817-supplement-Supplemenatry_tables.pdf-248-B4GALNT2
Genes (23): BTC CATSPER2 CSNK1G2 DLGAP1 EHMT1 GADD45B GAMT IQUB LDLRAD2 LYL1 MYH3 OTOGL PIK3C3 PIKFYVE SEMG2 SEPTIN8 SLC25A21 SLC5A12 TRPC1 VEGFD VPS35L ZNF23 ZNF438

Column: EMS181817-supplement-Supplemenatry_tables.pdf-249-PRSS53
Genes (22): AJM1 BEX4 CADPS2 CEACAM8 COLEC10 EFNB3 FCGR3A FES HFE IKZF4 ITM2A OOEP POC1B RGMA RGS17 RIPOR3 STK32A TMEM250 UGT2B7 WFS1 ZFYVE19 ZSWIM1

Column: EMS181817-supplement-Supplemenatry_tables.pdf-250-TYW5
Genes (26): AIRE ANKRD27 CAP2 CCR6 CCS CDK11A CERS1 DGKB EFCAB6 EXTL1 FAM209B FGA KCNAB3 LMBR1 MIER2 MOGAT1 MVB12B NAA30 PALM2AKAP2 RFLNB SLC1A5 SLC22A15 SMARCA2 TIMP4 TLN1 TMEM74B

Column: EMS181817-supplement-Supplemenatry_tables.pdf-251-NECAP1
Genes (20): ANKRD44 BAG5 CERS5 COP1 CSNK1A1L CSNK1G1 CTDP1 DGCR8 FOXP4 H2AC15 HPS6 LPO LURAP1 NKIRAS1 PPP1R9B RFX2 SSC5D TMEM161B WIPF3 XKR8

Column: EMS181817-supplement-Supplemenatry_tables.pdf-252-AC007879_2
Genes (22): AKR1B10 C9orf57 CAMK2N2 CFP CLCN5 DEAF1 DIO2 DPH1 FGF12 FMN1 FZD6 GNGT2 HOXD1 MMP13 PURA RBFOX1 RNF112 SHOX2 TMEM63C VASN ZNF343 ZNF557

Column: EMS181817-supplement-Supplemenatry_tables.pdf-253-ULBP3
Genes (20): APLNR APOBEC3B CCDC125 DIS3 FOXA3 JMJD6 KBTBD4 MAPT MORN5 PDGFRB PLEKHF1 PPP1R13B RARRES2 RBM23 SNX7 STAG3 TMEM270 TRMT44 TUSC1 ZNF70

Column: EMS181817-supplement-Supplemenatry_tables.pdf-254-RP11_768F2
Genes (17): CCDC157 CD5 CELA2A CYP19A1 FBXO44 GLRA2 HID1 NBEAL2 RNF146 SENP2 SH2D4A SNX21 SPMIP4 TEX22 TSSK6 TTLL3 ZNF616

Column: EMS181817-supplement-Supplemenatry_tables.pdf-255-ATP6V0C
Genes (20): ACTN2 ANKHD1 CD38 CHST11 CPNE9 CYP27C1 DAAM2 DLC1 FAM186B INPP5E MAML3 MLX MYO5A NAIF1 NBPF11 RFTN1 TENT2 TMEM171 TNFSF12 ZNF396

Column: EMS181817-supplement-Supplemenatry_tables.pdf-256-TRAPPC12_A
Genes (20): AQP6 ARHGEF17 CDRT4 DHRSX EIF4EBP3 ESYT3 IREB2 KIF26B LDB3 MERTK MMP3 NPIPA1 RBM12B REG4 UCN3 USO1 ZBTB25 ZCCHC24 ZNF529 ZNF653

Column: EMS181817-supplement-Supplemenatry_tables.pdf-257-RP11_712B9
Genes (21): ATP13A3 BMP3 CATSPER3 ERN2 FOXN1 HES5 HSD17B14 KCNMB3 PIPOX PLD5 SLC31A1 TMEM234 TSLP VKORC1L1 VMAC VSIG10L WDR31 XCL2 YY2 ZNF233 ZNF680

Column: EMS181817-supplement-Supplemenatry_tables.pdf-258-FRRS1
Genes (22): ABO ARL4A CBX6 CD160 CPXM1 DNAAF8 GLDN GRAPL HOPX HSPB3 M1AP MAP2K5 MSANTD1 NAPSA PLEK POM121 PPP1R3F PYGM SPTLC2 TFEC TMEM145 TMEM163

Column: EMS181817-supplement-Supplemenatry_tables.pdf-259-IGLV3_10
Genes (22): ANKMY2 BHLHE40 C7orf25 CDON DMBT1 DPF3 EBI3 EDA2R KIAA1958 LTN1 P2RY1 PJA1 PRF1 PRKCG SKIC3 SNX4 SVBP TANC2 TASOR VASH1 ZNF578 ZNF793

Column: EMS181817-supplement-Supplemenatry_tables.pdf-260-CTD_2574D2
Genes (18): AKIRIN1 C8orf89 CFAP44 CPSF7 CRKL EDC3 F13A1 FN3K GALNT4 H1-4 IPCEF1 RTN4RL2 SCMH1 SLC6A4 STRN TBC1D12 TSPAN10 WASHC2C

Column: EMS181817-supplement-Supplemenatry_tables.pdf-261-GSN_AS1
Genes (25): AGBL2 ARL4D AVIL AZGP1 BBLN BPI C19orf38 CDH26 CHRNA7 CLEC10A DCUN1D1 DYNLRB2 GABARAPL2 GPR160 IL11 ITPRIP LARP1B LAT RNPC3 TFG TMED1 TNNC2 UBN1 UGT2A3 ZNF385C

Column: EMS181817-supplement-Supplemenatry_tables.pdf-262-RP11_160H2
Genes (23): ADGRD2 AIF1 ANKRD49 CBFA2T2 FAM222A FCAR FCN3 HPSE IL21R INTS6 MCTP1 MYLK3 NCALD NRAP RAB11A RARB SLC16A14 SLC24A3 SLC47A1 TFRC TNMD UBXN11 ZBTB37

Column: EMS181817-supplement-Supplemenatry_tables.pdf-263-LMBRD2
Genes (22): BATF3 BCL2L13 CEP85L CLDN16 CLINT1 CNOT2 CNOT4 CYP3A43 DKKL1 FAM171A2 FGFR1 FOXP1 LEMD2 LRP12 MAP3K3 SLC19A2 SLFN13 SOWAHD TLR10 WDR81 ZBTB11 ZBTB26

Column: EMS181817-supplement-Supplemenatry_tables.pdf-264-CCDC183
Genes (20): CARF CHI3L1 CLEC18A CTNNA2 DMGDH FGF7 GNG10 IL12A KIR2DL4 KLHL41 LENG9 MEMO1 PLA2G2C SCAND1 SEC16B SLC25A16 SLC7A10 SYK TMEM232 ZNF33B

Column: EMS181817-supplement-Supplemenatry_tables.pdf-265-GNPTAB
Genes (21): ADCY2 BLACAT1 BTBD1 CFAP96 CLK2 DTHD1 L3MBTL1 MSH5 NELL2 NLRP6 NTF3 RRM2B SACK1C SPINK9 TAS2R4 TBC1D2B TBXA2R TOGARAM2 ZDBF2 ZNF333 ZNF671

Column: EMS181817-supplement-Supplemenatry_tables.pdf-266-TCHP
Genes (18): B3GNT9 CCDC80 DISC1 ERICH4 FIZ1 GLUL GORAB HEY1 HOXC9 IL18BP LIN54 PCDH9 PHF3 PLIN4 SAP30L SHANK2 VPS45 ZNF844

Column: EMS181817-supplement-Supplemenatry_tables.pdf-267-TUSC3
Genes (24): AXDND1 BZW1 CABP1 CD300LB CPA3 DCST2 FAM234B FOXQ1 HINFP HOXB3 MLXIPL NHLH1 NPIPB11 PAQR6 PHAF1 PLA2G12B RASSF9 RBBP6 RNF148 RSPO2 RTL6 STYXL1 UBR1 ZNF66

Column: EMS181817-supplement-Supplemenatry_tables.pdf-268-FBXL8
Genes (22): ATF5 FAM78A FMO4 HERC1 IFI27L1 LHX1 MSI2 NOD1 P4HA3 PAPOLA PDE6A PKP1 PRR22 SIGLEC1 SMAP2 SNX3 SOX30 TLR5 TMEM254 TRIM54 USP3 ZBTB21

Column: EMS181817-supplement-Supplemenatry_tables.pdf-269-ATXN7L2
Genes (20): ACTR10 ADPRHL1 ARL17B CEP120 CHD3 DCP2 EDNRB GRAMD2A IL18RAP IZUMO1 MAMSTR PDIA2 RANBP6 STAG2 TLL2 TMED10 ZBTB48 ZFP62 ZMYND12 ZNF304

Column: EMS181817-supplement-Supplemenatry_tables.pdf-271-MZB1
Genes (21): ANKMY1 BPNT1 CAPN10 CBLN4 CCDC81 DBN1 EXT2 FRMD6 GPR25 IRF2BP2 MFAP3 PAPLN PCDHB7 RASGEF1A SCNN1G SEZ6 SURF1 TBX6 TTC9C USP26 WNT4

Column: EMS181817-supplement-Supplemenatry_tables.pdf-272-AC068831_1
Genes (25): ABCG8 ARMC8 ASCL5 CCDC148 CELF5 CROCC DLGAP3 DNAAF3 DYNC1I2 HACE1 HR ID1 LRRC37B MCF2L OAZ3 PCDHB9 PCNX2 PPP1R14A RAB11FIP2 SELENOM SLX1A TNFRSF17 VPS50 WNT6 ZNF718

Column: EMS181817-supplement-Supplemenatry_tables.pdf-273-ZBTB39
Genes (21): AFP ANKRD40 ANKRD42 APBB3 BRPF1 C5orf52 CD226 CEP170 EDNRA FCGR2A GABBR1 GLI4 LDHA LMO4 NADK NCR3 NHLH2 SMARCA1 TRAPPC9 ZNF205 ZNF703

Column: EMS181817-supplement-Supplemenatry_tables.pdf-274-HS2ST1
Genes (22): CAPZA2 CDC42EP3 CFI FAM53A FOXF1 GOLGA8N IRX5 MAP1B RNASE6 SELE SHD SLC71A1 SLC7A2 SPDYE3 TBX1 TDRD6 TMEM184C TMEM41A VWCE ZHX1 ZNF597 ZNF660

Column: EMS181817-supplement-Supplemenatry_tables.pdf-275-RP11_526A4
Genes (20): ADSS1 ARMCX2 C1QTNF1 CHRD DCUN1D4 FBN1 KCNE2 KLKB1 LCP1 LSS MBLAC1 PCDH11Y PCOLCE2 SECISBP2 SEPTIN12 SPDEF TRIM39 ZNF619 ZNF787 ZYG11B

Column: EMS181817-supplement-Supplemenatry_tables.pdf-276-IGHV3_73
Genes (25): ALDH1A2 BASP1 CHST12 CNNM2 CPT1C ENTPD6 FBXO38 FN1 GIGYF2 JADE3 LINGO3 MOB1A NFIX NLRP3 PABIR1 PDGFC PPP4R4 SIX3 SLC16A13 SPG7 TBX20 TTC16 UBASH3A ZNF774 ZNF837

Column: EMS181817-supplement-Supplemenatry_tables.pdf-277-GXYLT1
Genes (23): ARSJ CASTOR1 CBS CDH11 COTL1 CTXN2 DDX39B DENND2B DNAH7 FBXL12 HEATR4 HEXA HOXB2 KLHL11 NHSL1 NLRP1 PLA2G3 PPP1R27 PRDM12 PRKAR1A SLC29A4 ZNF347 ZNF777

Column: EMS181817-supplement-Supplemenatry_tables.pdf-278-TCF25
Genes (19): ABCA8 ALOX12B CASP9 CD84 CTRC IRF4 KRT78 LPAR1 MAB21L3 MEFV NRCAM PAX2 RNF40 TCP11 TRIM68 TULP3 XG ZNF35 ZNF780A

Column: EMS181817-supplement-Supplemenatry_tables.pdf-279-STX11
Genes (19): ANKRD52 ENG ERCC5 FBLN7 GRIN2B IGLON5 KLHDC7A KLHL17 LHB LRRC17 LRSAM1 NAAA NIPAL4 PCYOX1L PLA2G6 PLCH2 RAB7B RUNX1T1 ZNF598

Column: EMS181817-supplement-Supplemenatry_tables.pdf-280-DOK2
Genes (19): CCSAP CNTD1 DNAJC6 H2AC4 H2BC9 HDAC4 HNRNPCL2 IFT20 IGIP KCNF1 LTC4S POU4F1 PRKCE SAMSN1 TMEM121B TMIGD2 VCAN ZNF749 ZSWIM3

Column: EMS181817-supplement-Supplemenatry_tables.pdf-281-MALRD1
Genes (24): ARK2C ATP1B2 BOK BTBD2 CHRFAM7A COLGALT2 CXCR3 GABRB1 GJA4 GREB1 HCLS1 HIF3A MTMR6 PCDH17 PIK3CG SHISA8 SNAPC4 SOX4 TAC3 TRIM9 TUBA8 ZC2HC1A ZC3H4 ZNF362

Column: EMS181817-supplement-Supplemenatry_tables.pdf-282-RP11_637A1
Genes (19): AGTPBP1 CCDC192 CLCN1 CLCN4 CYP2R1 FAM184B GBGT1 IL31RA PDE10A PLCD1 PLOD3 PODNL1 PTGS1 RRP12 SLITRK6 UBXN2A ZNF765 ZNF782 ZNF845

Column: EMS181817-supplement-Supplemenatry_tables.pdf-283-PHKG1
Genes (20): ARFGEF3 BAD CREB3L3 DCTN5 EDRF1 ENTPD1 ETFBKMT OIT3 PCDH10 PITRM1 POLB S100B SLCO1B1 SP8 STOML1 SYNGR1 TGFB1I1 TOPORS UBE2G1 ZNF284

Column: EMS181817-supplement-Supplemenatry_tables.pdf-286-SNCA
Genes (18): C21orf91 CEP104 DCUN1D2 EPHB1 GALNTL6 GCN1 H2BC26 INSL6 KCNJ12 MYH4 POLR2M SELL SEPSECS SMARCD3 TBC1D3D XKR6 ZNF112 ZNF71

Column: EMS181817-supplement-Supplemenatry_tables.pdf-287-ZNF480
Genes (21): CCDC154 CGNL1 CLSTN3 FBXW10 IL33R ITLN2 KIF17 MRAP2 PCDHB11 PICK1 PMEL RB1 RGS12 SHISA5 SLAMF7 SLC71A2 ST3GAL5 TBX19 UGT1A1 UNC79 WASHC1

Column: EMS181817-supplement-Supplemenatry_tables.pdf-288-KB_1208A12
Genes (20): ASAH1 ASIC4 C19orf18 C1QA CARNMT1 CYTH4 DCP1A FGF22 ILK LOC102724197 MEP1B MYO5C PAX5 PKD1L1 PTPN6 RNGTT SPACA9 SRGAP2B WDR82 ZNF169

Column: EMS181817-supplement-Supplemenatry_tables.pdf-289-CTC_508F8_1
Genes (25): ABCD4 ADGB ADH4 ARHGEF25 ATP10A CHI3L2 CHST7 COLEC12 CWC25 FBLN2 IGFBP7 IKZF3 ITGAM MAGED2 MIEF1 MPPED2 MRNIP P2RY10 PILRA PLCXD2 PTER RDH5 STAC3 TRHDE ZNF503

Column: EMS181817-supplement-Supplemenatry_tables.pdf-290-ABAT
Genes (19): ACVR1B CA5B CD101 CHN2 GHR KIT PDE6D POU3F1 PRH1 PROSER3 REPS1 SENP3 SLC4A9 SOX18 STX8 TWF2 USP47 ZNF486 ZSWIM5

Column: EMS181817-supplement-Supplemenatry_tables.pdf-291-C11orf70
Genes (23): ACOX3 ATF2 BGLAP CACNA2D4 COL5A1 EPCIP FBXO25 IDUA IL17RD NAPA NKTR PGC PGF PPARGC1A SDF4 SFRP4 SNX10 TMED8 USP11 ZNF20 ZNF425 ZNF737 ZNF843

Column: EMS181817-supplement-Supplemenatry_tables.pdf-292-MFAP4
Genes (22): AARSD1 ABHD8 APOBEC3D C12orf76 DCAF8 DISP3 EP400 ETNK2 GABRB2 HMGXB3 IFNG NOL4 QSER1 SMNDC1 TPD52 UCN2 USP40 WDR89 WHRN ZCWPW2 ZNF682 ZNF713

Column: EMS181817-supplement-Supplemenatry_tables.pdf-293-AC018737_3
Genes (17): ARL15 CD40LG CDH15 DDX59 EML5 FAM156A FAM227B KLHL31 LAPTM5 LDB2 PGBDF RBM38 SPDYC SYNE1 TNFRSF13C UNC93A ZMYM4

Column: EMS181817-supplement-Supplemenatry_tables.pdf-294-HOXB_AS4
Genes (23): AP5S1 BBS4 BOLL CEP44 CYP26A1 DYNC2I1 FBXO30 LSP1 NEU3 PECAM1 PGBD2 POLG PRKD1 RELL2 SLC35G5 SS18L1 TMEM253 TMEM59L TUBB4A USF1 UTRN ZBED5 ZBTB45

Column: EMS181817-supplement-Supplemenatry_tables.pdf-295-RP11_295M
Genes (20): BBS2 CCDC126 CD163 CXCR5 EPM2AIP1 EXD2 FBXO24 FCRLA FRS2 GAS1 LPXN MORN4 MPST MS4A6A NRF1 SLC28A3 SPDYE1 TRIM52 ZNF549 ZNF625

Column: EMS181817-supplement-Supplemenatry_tables.pdf-296-RP11_314A2
Genes (17): BBX CHST13 GIGYF1 GPR161 KANK3 MICB PALM2AKAP2 PHKA1 PIK3R3 PRKX SPARC SPATA9 SPRY3 STKLD1 TAP2 TBC1D10C WEE1

Column: EMS181817-supplement-Supplemenatry_tables.pdf-297-GNLY
Genes (21): ACOT9 DOC2A DPEP2 DPY19L3 ESS2 FERMT3 FGB ICAM5 ITGB1BP2 MAGEE1 MAP3K5 PC PPM1H SCN4A SH2D1A TSPAN4 USF2 ZNF285 ZNF429 ZNF510 ZNF763

Column: EMS181817-supplement-Supplemenatry_tables.pdf-298-ZNF610
Genes (23): AR CASKIN1 CHST15 DHTKD1 FCAMR FRY KCNIP2 MFSD2B MFSD8 MOGS NOX4 NUDCD3 PLPP6 PRICKLE2 RASGRP2 RFK RSPRY1 TMEM185B TSPAN33 TTLL4 ZNF547 ZNF638 ZNF75A

Column: EMS181817-supplement-Supplemenatry_tables.pdf-299-HEATR5B
Genes (18): ANKRD34A BLTP2 CHADL CNOT3 GPRC5D HDX HTRA4 KLK3 LAYN MPZL1 PTGR3 SAR1B SEPTIN1 SIPA1L2 SLC5A1 STPG1 TSPAN18 TSSK3

Column: EMS181817-supplement-Supplemenatry_tables.pdf-300-DHRS1
Genes (19): ADARB1 AGAP4 AGPAT1 COLEC11 EFNA4 HSDL1 LILRB2 MAP2K1 MARCHF5 MTUS2 NKD2 NXPE1 NYAP1 OBP2B PIK3R2 RGS4 SLC9A3 TIGD7 ZNF839

Column: EMS181817-supplement-Supplemenatry_tables.pdf-301-SLC38A1
Genes (22): BFSP1 CALM2 CDC73 CIMIP5 DGLUCY DNAJC28 DRC4 FAM167A HES2 HOXC5 HYDIN IGSF22 KBTBD8 KLLN LCLAT1 LDHC MED1 PTPRG RASSF2 SRRM3 TRAK2 ZDHHC8

Column: EMS181817-supplement-Supplemenatry_tables.pdf-302-IGKV1_39
Genes (19): APLN ASB1 CEACAM19 DENND6A EMILIN1 FAM168B FAM20B LEFTY2 MED17 PAK1 PPP1R42 RBBP8 SIAH1 SLC7A6 SRGN TMEM91 TMTC1 ZNF608 ZNF823

Column: EMS181817-supplement-Supplemenatry_tables.pdf-303-RP4_621N11
Genes (26): ANKS1B ARNT2 BRINP2 C1orf162 CACNA1E CELA3A CITED1 EFHB EMCN GALT H3C1 IL10RA KIF1A KLHL22 NOVA1 OXTR PKDCC PRKCB RYR2 SLC23A2 SLC2A11 SLC35A2 TRPM5 ZBTB14 ZNF33A ZNF672

Column: EMS181817-supplement-Supplemenatry_tables.pdf-305-AC108868_6
Genes (25): AASS ARL11 ATP6V0A2 CASP8 CSRP1 DNAJC12 EFCAB8 FCSK FERMT2 FGFR3 FYN GDF11 GUCY1A1 NCOR1 PDXDC1 PLA2G1B PNPLA3 RASGRF2 SASH1 SLC38A12 SYN2 TAMALIN ZBTB49 ZFAND2A ZNF575

Column: EMS181817-supplement-Supplemenatry_tables.pdf-306-RP11_443B7
Genes (21): AKAP8L CLEC2B COL11A2 COL1A1 CRYGS DRC3 FGF19 GDF15 GGTLC3 GLB1L MATN4 NALF2 OSER1 PDE11A PILRB PLD4 SDE2 TMEM64 TTLL10 TTN UXS1

Column: EMS181817-supplement-Supplemenatry_tables.pdf-307-LIPJ
Genes (20): AP1B1 BCL2 BMP7 CACNB2 COPB1 ERICH1 FBXL22 FEM1A GDAP1 GIMAP2 H2BC3 HSD11B2 MS4A1 MTPN RAB3C SEC61G TARS3 TRAM1L1 WBP4 ZNF136

Column: EMS181817-supplement-Supplemenatry_tables.pdf-309-BMP6
Genes (19): ALDH1L2 BCL2A1 CLMP DIO1 EOLA2 ETV1 FCRL5 GPR3 ICA1 LAG3 LEKR1 NADSYN1 NBPF26 S100Z SEMA3F TMEM268 TNNI3 TTLL5 ZNF276

Column: EMS181817-supplement-Supplemenatry_tables.pdf-311-S1PR3
Genes (17): AIFM2 AOX1 ARHGAP24 CDKL2 DLL4 DNAI4 KATNAL1 MTMR8 MYO1F PABPC1L PRSS1 RBM15 RBM48 SNURF ST6GAL2 TRPC4AP ZNF25

Column: EMS181817-supplement-Supplemenatry_tables.pdf-312-LRRC39
Genes (22): ABCA3 AZU1 BCL9 BEGAIN DOCK2 DOK3 FBXO21 FOXG1 GPR171 H4C15 IFIT1B KCNE1 KCNJ14 LRTM3 MAT2A NDN PLIN2 RGS2 RSPH1 STRADA TAF1 ZFP2

Column: EMS181817-supplement-Supplemenatry_tables.pdf-313-TLR2
Genes (22): ABCB11 ADCYAP1 ADPGK AKAP9 BRD9 C9orf72 CDIN1 GZMM INCA1 JADE2 LY6K RAPGEF6 RNFT1 RTBDN SAXO4 SPRR2E TATDN3 TMPRSS9 ZBTB44 ZNF500 ZNF630 ZNF764

Column: EMS181817-supplement-Supplemenatry_tables.pdf-314-CD46
Genes (18): ADGRB1 CCL18 CDH19 CDH2 FAM110B HSPB7 IFT140 MYOT PABPC5 PLP1 PRTN3 RADIL SLITRK2 SULT1A1 SUPT4H1 TFAP2E TRPC4 ZNF618

Column: EMS181817-supplement-Supplemenatry_tables.pdf-315-C15orf27
Genes (19): ANKS3 BANP CCDC85A CRLF3 FOXD4L1 GRM4 INHBA MAP3K7 MFAP3L NCKIPSD NSUN4 OSR1 PARVG PEX2 POLH PROZ PTDSS2 RBM15B RUNDC3B

Column: EMS181817-supplement-Supplemenatry_tables.pdf-316-SNRPN
Genes (20): ACACB ADGRD1 AGER ANXA9 BLTP3B CELA1 CEP97 CLDN5 CYP51A1 HYAL2 KLHL27 PRDM11 RDX SLC4A4 SOX10 TCF24 TUBA1A ZGPAT ZNF10 ZNF248

Column: EMS181817-supplement-Supplemenatry_tables.pdf-317-RP11_248M
Genes (23): ALKBH5 ARMH3 CACNB3 CCDC180 CHGB H3C10 H3C7 HLCS IGLL1 LYPD6B MC1R NBPF1 OTUD7A PDCD1 PRSS33 RAB36 RMND5B ROBO4 SDR42E2 TMEM213 ZAR1L ZFAT ZNF708

Column: EMS181817-supplement-Supplemenatry_tables.pdf-318-CLEC2D
Genes (23): ANO7 C2orf81 C8orf82 CDKL1 FADS3 H3C12 HNRNPUL2 IGFALS KANTR KIAA1549 KRTDAP LYPD5 MDFIC PAX9 PTPN2 RNF133 RTCA SPSB2 TCEANC TPCN2 WASF3 YIPF4 ZNF350

Column: EMS181817-supplement-Supplemenatry_tables.pdf-319-RHOBTB2
Genes (22): CENPB CEP95 DDX19B DDX6 DGKI DLX2 EFHD1 ERG FAM24B GAS2L3 HCFC2 IL6 MANEAL MAP1A MTX3 OBSCN PCSK1N RGS9 RTKN SIX5 ZFC3H1 ZNF215

Column: EMS181817-supplement-Supplemenatry_tables.pdf-320-KBTBD3
Genes (22): ADORA2B BAG4 CAMP CCDC122 CLDN14 COX4I2 DHX8 HOXA2 KLHL2 LRRC8B MCPH1 MIA2 MRLN NCR3LG1 PDE6G PLAC8L1 PLGLB1 PNISR SLC39A1 TUBB2B UFSP1 XYLT2

Column: EMS181817-supplement-Supplemenatry_tables.pdf-321-POMT2
Genes (22): ADAMDEC1 BLNK C1orf122 CATSPERD CRYZ FUZ GFOD1 GMFG HMSD HOXA13 HSD17B1 MSX1 NUDT11 OLAH PHACTR4 REEP1 RIMKLB SIKE1 TTC33 USP19 WRN ZNF565

Column: EMS181817-supplement-Supplemenatry_tables.pdf-322-CHD8
Genes (22): ANKZF1 B4GALT6 CCDC198 FAM120B IPPK KIAA0753 LILRB4 MS4A8 NDST2 NGFR PARD6G PCDHGA3 RTN4RL1 SHISA2 SLC1A2 SP9 ST8SIA4 TIGD3 TRAM2 ULBP1 ZNF318 ZNF577

Column: EMS181817-supplement-Supplemenatry_tables.pdf-323-RGAG4
Genes (19): ABL1 ANAPC2 CACNB1 CDH7 CPNE2 FAM124A FLT3LG FSIP1 H3C11 KIFAP3 NEURL4 NPIPB6 PRODH2 SGTB SPZ1 TMEM221 TSPOAP1 TUT4 USP44

Column: EMS181817-supplement-Supplemenatry_tables.pdf-324-TLE2
Genes (21): ACAD11 ADSS2 AGAP2 ANXA5 DHH ENDOU FHAD1 HINT3 IL40 KAT7 KCNMB4 KLHDC2 LMAN2L MYCBPAP NANOG OLFML1 PCDHA4 RPTOR SLC25A41 WASHC5 WFDC2

Column: EMS181817-supplement-Supplemenatry_tables.pdf-325-MYCL
Genes (25): AK9 AKR1C1 BRSK2 CAPN6 CASC3 CCDC181 CCN6 CLDN6 COL3A1 DACT1 FERRY3 FGFRL1 FIG4 GAREM2 GPBAR1 HNMT MTMR4 MVD RSBN1 SPTBN4 SSC4D STYX TREM2 TRIM41 ZNF426

Column: EMS181817-supplement-Supplemenatry_tables.pdf-326-RUNDC3A_A
Genes (21): CMYA5 DDIT4L EPB41 FBXL13 FLT4 HEG1 KCNE5 LINS1 LRRC49 MCF2L2 MMP12 NEGR1 PIGB PPP1R3E RUSC2 SCN11A SHC3 USP37 ZBTB32 ZFP3 ZFP90

Column: EMS181817-supplement-Supplemenatry_tables.pdf-327-MSTN
Genes (22): ACTG2 AQP1 CLHC1 CYS1 FCGRT GALNT8 INPP5J KLRC1 MAN1A1 MANEA MAP6 PHF20L1 RAD51AP2 RBP1 RSF1 SCARF2 SOX7 SPIN2A SRRM2 TBCK TPM3 ZNF879

Column: EMS181817-supplement-Supplemenatry_tables.pdf-328-PPP3CB
Genes (22): BOLA2B CD164L2 CRAT CTBP1 DIPK2B ELL3 HSPBAP1 KCNRG LIMS2 MANBA MYO3B NAT1 OXER1 PLPPR2 PMCH PNLDC1 SLC22A5 SLC29A3 SLC4A1 WDR20 ZNF470 ZNF615

Column: EMS181817-supplement-Supplemenatry_tables.pdf-329-PRB1
Genes (25): AFAP1L1 BBIP1 CD74 CDCP2 DCDC2 ESPN KHDRBS3 LGALS4 LRRC25 LSM12 NIBAN3 PCDHB16 PIGO PLA2G15 PRLR RSPH9 SQLE TENT5B UBE2O VCPKMT XCL1 ZNF223 ZNF354B ZNF581 ZNF582

Column: EMS181817-supplement-Supplemenatry_tables.pdf-330-NANOS1
Genes (22): ACY3 ADAMTS8 AHCTF1 ANO10 CARD16 CHMP3 DNAJC27 FRMD4A GPM6B H3C13 HPCAL1 KCNG3 LIFR LMF1 LRP2BP NEK9 PIAS2 PNKP REEP6 SCG3 TMEM273 ZNF410

Column: EMS181817-supplement-Supplemenatry_tables.pdf-331-RP11_410N8
Genes (20): ABCC2 ACVR2B C1QL4 CLK4 FAM114A2 FMNL1 FSTL4 HP1BP3 KLRC2 MLLT1 NRXN2 PARVA ROR2 SNAP25 TBX2 TIGD6 TLCD1 TMEM42 ZNF175 ZNF484

Column: EMS181817-supplement-Supplemenatry_tables.pdf-332-RP11_506O2
Genes (24): AGA C9orf50 CCDC136 CFAP263 CFAP77 COL11A1 DNAL1 KCNQ1 MFHAS1 NLGN1 NSD1 NUDT17 PARP11 SLC4A2 SNTN SOX8 STOML3 TMEM8B TNFRSF25 TPSAB1 TPST2 UBE2D3 URB2 ZNF629

Column: EMS181817-supplement-Supplemenatry_tables.pdf-333-SDSL
Genes (19): ADA2 ADRA2C ASB16 CCDC12 COLQ E4F1 FAAH2 GPR20 MOCS1 NIPSNAP3B NOP9 PI16 PIAS4 SIGLEC10 TTL UBAP1L UBE2F YPEL4 ZNF433

Column: EMS181817-supplement-Supplemenatry_tables.pdf-334-RP11_358N2
Genes (20): AIDA AP4B1 ARAF CIMIP2A CNEP1R1 DBF4B EEF1A2 GZMK HEYL LCE1E PBX3 RGS7 RTL10 SLC10A7 SLC12A5 SPACA4 ZMYND11 ZNF408 ZNF700 ZUP1

Column: EMS181817-supplement-Supplemenatry_tables.pdf-335-SCAF4
Genes (21): BST1 CDH13 COL9A3 CYP2U1 DMRTA2 DRP2 EMC7 FAAP100 FEV ITGA2B L3MBTL3 MEF2C P4HTM PDPR PGM1 PLXNB3 PTPDC1 SCN1B SLC25A27 ST18 TSPAN32

Column: EMS181817-supplement-Supplemenatry_tables.pdf-336-RP11_603J24
Genes (17): ABTB3 ALG10 CCSER2 CHRNA3 COPB2 CPXM2 GALNT12 GARNL3 GOLGA6L22 INVS LBP OR51E1 PAN3 SLC17A7 TOMM20L TRMT1L ZNF256

Column: EMS181817-supplement-Supplemenatry_tables.pdf-337-RP11_65J3_1
Genes (24): ACAA1 AKAP3 CCP110 CDAN1 CFAP57 DESI1 GALNS GBX2 HOXC8 MINAR1 MSS51 NEUROD1 NHLRC1 PCMTD2 PIGS PLD6 RASSF4 RBM43 SEC61A2 SFRP1 TERT TTC36 UCN VAMP1

Column: EMS181817-supplement-Supplemenatry_tables.pdf-338-RP11_110I1
Genes (22): ANKRD31 ARID4B CD14 CHST8 DSTYK GPR4 GSTM2 LMAN1 MAK MEIG1 MSL2 PCDHGB6 PEX11A PPP1R12A RASGRP1 RNF169 RTL8B SCAI TNNI3K TOP3A TUBE1 ZNF7

Column: EMS181817-supplement-Supplemenatry_tables.pdf-339-AL133493_2
Genes (22): ADCK5 ALK CD300LF CD48 CELF2 DES GAL3ST4 HDAC10 HK1 ITK KNG1 LRBA MTSS1 NFE2L2 PAPOLG RNF41 SCAPER SNX15 TCF12 TIMM23B TRAPPC11 ZNF423

Column: EMS181817-supplement-Supplemenatry_tables.pdf-340-SCAF8
Genes (23): ANKAR CIMIP1 CP ELFN1 FAM13B FBXW8 GARIN2 GFI1 ISX LINGO1 LRTM1 NCKAP5L NMD3 NTSR1 PALMD POLR3A PTPRT SDC2 SGSM1 SRR TTPAL UBALD1 USP51

Column: EMS181817-supplement-Supplemenatry_tables.pdf-341-SRBD1
Genes (25): AKAP6 ARHGAP4 ARHGAP44 CACUL1 CDK5R2 CLCNKA CTU1 GNAI3 KDM4D OBP2A OXT PNMT RAMP3 RCOR2 SAG SIN3A SLAIN1 SLC22A11 SLC26A2 TMEM33 TMOD2 TREH ZNF614 ZNF836 ZSCAN30

Column: EMS181817-supplement-Supplemenatry_tables.pdf-342-RP11_375I20
Genes (21): ABHD12B ATP2C1 BEST2 BICC1 C2CD4B CAMK2B CFAP43 CYB5B FPR1 GATA2 HBB IRAK4 NKG7 OPRL1 SCARB1 SCRG1 SSR4 SV2C TMEM260 ZNF721 ZNF783

Column: EMS181817-supplement-Supplemenatry_tables.pdf-343-ATP6V1G2
Genes (22): AP5M1 BBOF1 BGN C2CD4C CARM1 CCDC88C CFAP65 CUL9 DNAJC25 EML3 FAM227A FXYD6 GABPA HOXC6 KLF15 MLLT3 PI4KA SOX6 SPAST SYTL1 TAC1 UPP2

Column: EMS181817-supplement-Supplemenatry_tables.pdf-345-DSCR9
Genes (20): ADAMTS1 AGO1 AK1 ALG1L2 ARPC5 C12orf42 CCL26 CYP17A1 FFAR4 GXYLT2 IER3 PBRM1 PLAC9 RIPOR2 SEC31B TGFB3 TGIF1 TSPYL5 ZNF436 ZNF563

Column: EMS181817-supplement-Supplemenatry_tables.pdf-346-RAB39A
Genes (18): ADAMTS7 B3GNT6 BRF1 C22orf42 C2CD3 CCER2 DAND5 H4C9 HOMEZ NUDT18 RABL2B RET SCG2 TESPA1 TIGD2 TNFRSF13B XPO7 ZNF492
